Paper: PMC11714167
Gene lists read by software from the paper's tables and supplementary files (Rummagene). Names were converted to human gene symbols, whatever the organism studied; row order is not kept.

Column: ADVS-12-2405083-s001.xlsx-IgG_Peptide-PG_Genes
Genes (806): A2M, A2ML1, AARS1, ACADVL, ACLY, ACO1, ACTB, ACTBL2, ACTG1, ACTN1, ACTN4, ACTR2, ACTR3, ADD3, ADH5, AHCY, AHNAK, AHSA1, AHSG, AIMP1, AK4, AKR1B1, ALB, ALDH18A1, ALDH1B1, ALDH3A2, ALDH9A1, ALDOA, AMBP, AMPD2, ANP32B, ANXA1, ANXA2, ANXA3, ANXA4, ANXA5, ANXA6, AP2A1, AP2M1, APEX1, API5, APMAP, APOA1, APOA2, APOA4, APOB, APOC3, APOE, APOL1, APOL2, APP, APRT, ARF4, ARF5, ARG1, ARHGDIA, ARL1, ARPC1B, ARPC2, ARPC3, ARPC4, ASPH, ATAD3B, ATL3, ATP1A1, ATP1B1, ATP1B3, ATP5F1A, ATP5F1B, ATP5MF, ATP5MG, ATP5PB, ATP5PO, ATP6V1A, AZGP1, AZU1, B2M, BAG2, BASP1, BCAP31, BCAS2, BLMH, BRD1, BSG, BTF3, BTN1A1, BUB3, C1QC, C3, CACYBP, CAD, CALD1, CALML5, CALR, CANX, CAP1, CAPG, CAPN2, CAPNS1, CAPRIN1, CAPZA1, CAPZA2, CAPZB, CASP14, CAT, CAV1, CAVIN1, CCDC13, CCT2, CCT3, CCT4, CCT5, CCT6A, CCT7, CCT8, CD44, CD70, CDC5L, CDCP1, CDK1, CFB, CFH, CFL1, CHCHD3, CHMP4B, CKAP4, CKM, CLIC1, CLIC4, CLPB, CLTC, CMPK1, CNP, COL1A1, COLGALT1, COPA, COPB1, COPB2, COPG1, COPZ1, CORO1C, CP, CPA4, CPNE1, CPNE3, CPPED1, CPS1, CRAT, CRIP2, CSDE1, CSNK2B, CSRP1, CSTA, CTSA, CTSC, CTSD, CTSG, CTSV, CUL4B, CYB5R3, CYC1, CYCS, CYFIP1, DAD1, DARS1, DCD, DCTN2, DDOST, DDX17, DDX21, DDX3X, DDX5, DDX6, DECR1, DHCR7, DHX15, DLD, DLST, DMBT1, DNAAF2, DNAJA1, DNAJA2, DNAJB11, DNM2, DOCK10, DPP7, DPYSL2, DPYSL3, DSC1, DSC3, DSG1, DSP, DSTN, DYNC1H1, ECM1, EEF1A2, EEF1B2, EEF1D, EEF1G, EEF2, EHD1, EHD4, EIF2S1, EIF2S2, EIF2S3, EIF3A, EIF3B, EIF3D, EIF3E, EIF3F, EIF3I, EIF3J, EIF3L, EIF3M, EIF4A1, EIF4B, EIF4E, EIF4G2, EIF4H, EIF5, EIF5A, EIF6, ELAVL1, ELOB, EMC1, ENO1, ENO3, EPB41L2, EPRS1, ERGIC1, ERO1A, ERP29, ETF1, ETFA, ETHE1, F2, FABP5, FAM120A, FAM184B, FARSA, FASN, FBL, FGA, FGB, FGG, FH, FKBP10, FLG, FLG2, FLII, FLNA, FLNB, FLNC, FN1, FSCN1, FUBP1, FXR1, G3BP1, G6PD, GANAB, GAPDH, GARS1, GBE1, GDI2, GDPD3, GFPT1, GGCT, GGH, GLG1, GLS, GMDS, GMPR2, GNAI2, GNG12, GOT2, GPI, GSDMA, GSDME, GSN, GSTO1, GSTP1, GTF2I, GTPBP4, H1-5, H4C16, HADHA, HARS1, HBA2, HBB, HDLBP, HEBP1, HLA-A, HMGB1, HMGB2, HMGB3, HNRNPA1, HNRNPA2B1, HNRNPA3, HNRNPD, HNRNPH1, HNRNPK, HNRNPM, HNRNPU, HP, HP1BP3, HPRT1, HPX, HRG, HRNR, HSD17B4, HSP90AA1, HSP90AB1, HSP90B1, HSPA4, HSPA5, HSPA8, HSPA9, HSPB1, HSPD1, HYOU1, IARS1, ICAM1, IDH1, IDH2, IGF2BP2, IL37, ILF2, ILF3, IMMT, IMPA1, IMPDH1, IMPDH2, INO80, IQGAP1, IQGAP3, ISG15, ITGA3, ITGAV, ITGB1, ITIH1, ITIH2, ITIH4, JCHAIN, JUP, KARS1, KCTD3, KIF11, KIF5B, KLC1, KLK7, KPNA2, KPNA4, KPNB1, KPRP, KRT1, KRT10, KRT13, KRT14, KRT15, KRT16, KRT17, KRT18, KRT2, KRT33A, KRT4, KRT5, KRT6A, KRT6B, KRT72, KRT77, KRT78, KRT8, KRT80, KRT9, KTN1, LACRT, LACTB, LAMA5, LAMP2, LAP3, LARS1, LASP1, LCN1, LCN2, LDHA, LDHB, LGALS1, LGALS3, LGALS3BP, LGALS7B, LMAN1, LMNA, LRRC47, LRRC59, LRRFIP2, LTF, LYZ, MAGT1, MANF, MAP4, MAPRE1, MARCKS, MARCKSL1, MAT2A, MAT2B, MCM3, MCM5, MDH1, MDH2, MIF, MPO, MSN, MTAP, MTHFD1, MVP, MYH10, MYH11, MYH9, MYL6, MYL6B, MYL9, MYO18A, MYO1B, MYO1C, MYO1E, MYOF, NAA50, NACA, NAGA, NAMPT, NAP1L1, NAP1L4, NARS1, NASP, NCEH1, NCKAP1, NCLN, NDRG1, NDUFB9, NEDD8, NEK4, NIBAN2, NIPSNAP1, NIPSNAP2, NME1, NME2, NNMT, NNT, NONO, NPEPPS, NPM1, NQO1, NQO2, NSF, NSUN2, NTMT1, NUCLEOLIN, NUDC, OLA1, OPRPN, OTUB1, P3H1, P4HB, PA2G4, PABPC1, PACSIN2, PAFAH1B1, PAFAH1B2, PAICS, PARK7, PARP1, PCBP1, PCBP2, PCMT1, PCNA, PDCD6, PDCD6IP, PDIA3, PDIA4, PDIA5, PDIA6, PDLIM1, PEBP1, PEX11B, PFKL, PFKP, PFN1, PFN2, PGAM1, PGD, PGK1, PGM3, PGRMC1, PGRMC2, PHB1, PHB2, PICALM, PIGR, PIP, PKM, PKP1, PLBD1, PLEC, PLG, PLIN3, PLOD1, PLOD2, PLS3, PNP, POGLUT1, PPIA, PPIB, PPIF, PPP1CA, PPP2R1A, PRDX1, PRDX2, PRDX3, PRDX4, PRDX5, PRDX6, PRKDC, PRMT1, PRPF19, PRPF40A, PRSS3, PRTN3, PSAT1, PSMA1, PSMA4, PSMA5, PSMA6, PSMA7, PSMB1, PSMB2, PSMB4, PSMB5, PSMB6, PSMB8, PSMB9, PSMC1, PSMC3, PSMC5, PSMC6, PSMD11, PSMD12, PSMD13, PSMD14, PSMD2, PSMD3, PSMD4, PSMD6, PSMD7, PSMD8, PSME1, PSMG1, PTBP1, PTBP3, PTMA, PYCR1, PYGB, PYGL, QARS1, QKI, RAB14, RAB1A, RAB21, RAB2A, RAB5C, RAB6A, RAB8B, RABL3, RAC1, RACK1, RAD23B, RAD50, RALA, RAN, RANBP1, RARS1, RBM39, RBX1, RCC2, RDH11, RDX, RECQL, REEP5, RHOC, RNF213, RNH1, ROCK2, RPA1, RPL10A, RPL11, RPL12, RPL13, RPL13A, RPL14, RPL15, RPL17, RPL18, RPL18A, RPL19, RPL21, RPL22, RPL23, RPL23A, RPL27, RPL28, RPL29, RPL3, RPL31, RPL32, RPL35, RPL35A, RPL37A, RPL4, RPL5, RPL6, RPL7, RPL7A, RPL8, RPLP0, RPLP2, RPN1, RPN2, RPS11, RPS12, RPS13, RPS14, RPS15, RPS15A, RPS16, RPS18, RPS2, RPS20, RPS21, RPS24, RPS25, RPS26, RPS29, RPS3, RPS3A, RPS4X, RPS5, RPS7, RPS8, RPS9, RPSA, RRBP1, RTCB, RTN4, RTRAF, RUVBL1, RUVBL2, S100A10, S100A11, S100A16, S100A7, S100A8, S100A9, S100P, SBSN, SCGB1D1, SDCBP, SDCBP2, SDHA, SEC23A, SEC61B, SEC62, SEMG1, SEPTIN11, SEPTIN2, SEPTIN7, SEPTIN9, SERBP1, SERPINA1, SERPINA12, SERPINA3, SERPINB1, SERPINB12, SERPINB3, SERPINB4, SERPINB8, SERPINC1, SERPING1, SERPINH1, SET, SF3B3, SFPQ, SGF29, SGPL1, SHMT1, SLC16A3, SLC25A1, SLC25A11, SLC25A3, SLC25A5, SLC2A1, SLIRP, SLK, SMC1A, SMC2, SMC3, SMC4, SNAPIN, SND1, SNX9, SOD1, SOD2, SPTAN1, SPTBN1, SRI, SRM, SRP9, SRSF1, SRSF3, SRSF7, SSBP1, STAT1, STIP1, STK10, STRAP, SYNCRIP, TAGLN, TAGLN2, TALDO1, TAP1, TARS1, TBL2, TCEA1, TCP1, TF, TFB2M, TFRC, TGM1, TGM2, TGM3, THBS1, TKT, TLN1, TMED10, TMED9, TMEM14C, TMEM33, TMOD3, TMSB4X, TMX1, TOMM22, TOP1, TPI1, TPM1, TPM3, TPM4, TPP1, TPR, TRAP1, TRIP13, TTR, TUBA1B, TUBA4A, TUBB, TUBB3, TUBB4B, TUBB6, TUFM, TXLNA, TXN, TXNDC5, TXNL1, TXNRD1, TYMP, UBA1, UBE2K, UCHL1, UGDH, UGP2, UNC45A, UQCRC2, USO1, VAPA, VAPB, VARS1, VCL, VCP, VDAC1, VDAC2, VIM, VPS26A, VPS29, VTA1, VTN, VWA8, WDR1, XRCC5, XRCC6, YARS1, YBX1, YBX3, YWHAB, YWHAE, YWHAG, YWHAH, YWHAQ, YWHAZ, ZNF677

Column: ADVS-12-2405083-s001.xlsx-IP_Peptide-AXL
Genes (637): A2M, A2ML1, AARS1, AARSD1, ABCF1, ABCF2, ACADVL, ACAT2, ACLY, ACOT7, ACSL3, ACSL4, ACTB, ACTG1, ACTN1, ACTN4, ACTR2, ACTR3, ADD1, AGPS, AHCY, AHNAK, AHSA1, AKR1B1, ALB, ALDH16A1, ALDH1B1, ALDOA, ALOX12B, ANAPC1, ANAPC10, ANAPC4, ANAPC5, ANAPC7, ANKHD1, ANPEP, ANXA1, ANXA2, ANXA4, ANXA5, AP2A1, AP2B1, APEH, APEX1, APOA1, APOB, APOC3, APOE, ARCN1, ARF4, ARG1, ARHGDIA, ARPC1B, ARPC2, ARPC3, ARPC4, ARPC5, ASAH1, ASNS, ASPH, ATAD3A, ATIC, ATP1A1, ATP2B4, ATP5F1A, ATP5F1B, ATP5MK, ATP5PO, ATP6V1A, AXL, AZGP1, B2M, BCAP31, BLMH, BRD1, BSG, BZW1, C1R, C3, C5, CAD, CALML5, CAP1, CAPG, CAPRIN1, CAPZA1, CAPZA2, CAPZB, CARD10, CARS1, CASK, CASP14, CAT, CBR1, CCAR1, CCT2, CCT3, CCT4, CCT6A, CCT7, CCT8, CDC16, CDC23, CDC27, CDC42, CDCP1, CDK1, CDSN, CENPF, CFL1, CFL2, CHMP4B, CKAP4, CKM, CLIC1, CLPX, CLTC, COL4A2, COLGALT1, COPA, COPB1, COPB2, CP, CPA4, CST6, CSTA, CTSA, CTSD, CTSH, CTSV, CYB5R3, CYCS, CYFIP1, DAD1, DARS1, DBN1, DCD, DDOST, DDX1, DDX17, DDX21, DDX5, DECR1, DEK, DERA, DHX15, DHX9, DMBT1, DNAJB11, DPP4, DPYSL3, DRG1, DSC1, DSG1, DSP, DSTN, DUT, DYNC1H1, EEF1D, EEF1G, EEF2, EHD4, EIF2S1, EIF2S2, EIF2S3, EIF3B, EIF3F, EIF3H, EIF3I, EIF4A1, EIF5, ELANE, ELAVL1, ENO1, EPB41L2, EPRS1, ERC1, ERLIN2, ERP29, ESYT1, EZR, F2, FABP5, FARSB, FASN, FDPS, FERMT2, FGA, FGB, FGG, FHL1, FLG, FLG2, FLII, FLNA, FLNB, FLNC, FN1, FSCN1, FXR1, G6PD, GAPDH, GARS1, GCN1, GFUS, GGCT, GGH, GLG1, GLIPR2, GLS, GLUL, GNAI2, GNAI3, GNG12, GOLGA3, GOT2, GPI, GPN1, GPX1, GSDME, GSN, GTPBP4, H1-2, H1-3, H1-5, H3-7, H4C16, HADHA, HBA2, HBB, HBS1L, HDGF, HDLBP, HLA-B, HMGB1, HMGB3, HNRNPA2B1, HNRNPA3, HNRNPD, HNRNPK, HNRNPL, HNRNPU, HP, HPRT1, HPX, HRNR, HSP90AA1, HSP90AB1, HSP90B1, HSPA4, HSPA5, HSPA8, HSPA9, HSPB1, HSPD1, HSPE1, HSPH1, IARS1, ICAM1, IDH1, IDH2, IGF2BP2, IL36G, ILF2, ILF3, IMPDH2, IPO7, IQGAP1, ISG15, ITGB1, ITIH1, ITIH2, ITIH4, JCHAIN, JUP, KARS1, KIF5B, KLC1, KLK7, KPLCE, KPNB1, KPRP, KRT1, KRT10, KRT13, KRT14, KRT16, KRT17, KRT18, KRT2, KRT4, KRT5, KRT6A, KRT6B, KRT72, KRT75, KRT77, KRT78, KRT8, KRT80, KRT9, KTN1, LACRT, LACTB, LARS1, LASP1, LCN1, LCN2, LDHA, LDHB, LGALS1, LGALS7B, LMAN2, LMNA, LMNB1, LORICRIN, LRRC59, LTF, LYZ, MAGED2, MAGT1, MAPK1, MAPRE1, MASP1, MBOAT7, MCM3, MDH1, MDH2, MEF2C, MELTF, MET, MIF, MPO, MSN, MT-CO2, MTHFD1, MUCL1, MVP, MYH10, MYH11, MYH9, MYL6, MYL9, MYO18A, MYO1B, MYO1C, MYO1D, MYO1E, MYOF, NACA, NAGK, NAV1, NCEH1, NCS1, NEU2, NFAT5, NIBAN2, NIPSNAP1, NME1, NME2, NONO, NRBF2, NRF1, NSUN2, NT5E, NUCLEOLIN, NUDC, NUDT5, NUP93, OAT, OLA1, OPA1, P4HB, PA2G4, PABPC1, PACSIN2, PAFAH1B1, PAICS, PARP1, PCBP1, PCBP2, PCMT1, PDHA1, PDIA3, PDIA4, PDIA5, PDIA6, PDLIM1, PEBP1, PFKP, PFN1, PFN2, PGAM5, PGK1, PHB1, PHB2, PHGDH, PICALM, PIGR, PIK3C3, PIK3R4, PIP, PKM, PKP1, PLBD1, PLEC, PLK1, PLOD1, PLOD2, PLOD3, PLP2, PLS3, POF1B, PON1, POR, PPIA, PPIB, PPP1CA, PRDX1, PRDX2, PRDX4, PRDX5, PRDX6, PRKDC, PRPF8, PRSS3, PSMA3, PSMA5, PSMA6, PSMB1, PSMB2, PSMB4, PSMB5, PSMB6, PSMC6, PSMD11, PSMD13, PSMD14, PSMD2, PTGES2, PTK2, PTMA, PURA, PYCR1, RAB10, RAB3GAP2, RAB7A, RAC1, RACK1, RAN, RANBP10, RARS1, RBX1, RCC2, RDX, RECQL, RFC3, RFC5, RHOA, RHOC, RNASE4, RNASE7, RNH1, RPA2, RPL11, RPL12, RPL13, RPL14, RPL17, RPL18, RPL18A, RPL19, RPL22, RPL23, RPL23A, RPL24, RPL27, RPL27A, RPL28, RPL29, RPL3, RPL30, RPL31, RPL35, RPL35A, RPL36, RPL4, RPL5, RPL6, RPL7, RPL7A, RPL8, RPLP0, RPLP2, RPN1, RPN2, RPS11, RPS13, RPS14, RPS15A, RPS16, RPS18, RPS19, RPS20, RPS23, RPS25, RPS27, RPS29, RPS3, RPS3A, RPS4X, RPS6, RPS8, RPS9, RPSA, RRBP1, RTCB, RUVBL1, RUVBL2, S100A7, S100A8, S100A9, SAR1A, SBDS, SBSN, SCFD1, SCGB2A1, SEC13, SEC62, SEMG1, SEPTIN11, SEPTIN2, SEPTIN9, SERPINA1, SERPINA3, SERPINB1, SERPINB12, SERPINB3, SERPINB4, SERPINB7, SERPINC1, SERPINH1, SF3A1, SFPQ, SGPL1, SHCBP1, SLC25A1, SLC25A11, SLC25A3, SLC25A5, SLC25A6, SLC2A1, SMC1A, SMC2, SMC3, SMC4, SNAPIN, SND1, SNRPD3, SNX9, SPTAN1, SPTBN1, SQOR, SRPRB, SSB, SSBP1, SSR1, SSR4, STAT1, STAU1, STIP1, SYNCRIP, TAGLN2, TAPBP, TARS1, TBCD, TBL2, TCP1, TF, TFRC, TGM1, TGM2, TGM3, TGM5, TKT, TLN1, TMOD3, TMX1, TOP1, TOP2A, TPI1, TPM1, TPM3, TPM4, TPP1, TPR, TRAP1, TRIM21, TRIM28, TUBA4A, TUBB, TUBB4B, TUBB6, TUFM, TXLNA, TXN, UBA1, UBASH3B, UBR4, UGDH, UGGT1, UNC45A, UQCRC2, USO1, VARS1, VAT1, VCL, VCP, VDAC1, VDAC2, VDAC3, VIM, VKORC1, VPS26A, WDR1, XRCC5, XRCC6, YARS1, YBX1, YWHAB, YWHAE, YWHAG, YWHAH, YWHAQ, YWHAZ, ZNF207, ZSCAN30
